Paper: PMC4833891
Gene lists read by software from the paper's tables and supplementary files (Rummagene). Names were converted to human gene symbols, whatever the organism studied; row order is not kept.

Column: mmc2.xlsx-GeneSig2_all_cond-Unnamed_1
Caption: least two-fold lower expression (FDR ≤ 0.01) in the differentiated state in both cultures (**Supplemental Table S1**)  Supplemental Table S1Probes in the GeneSig2 Signatures from Each Condition
Genes (68): ACAT2 ADSL ANXA10 ARTN BMAL2 CA2 CCNA2 CCNB1 CCNB2 CD44 CDC6 CDK1 COL7A1 CTNNAL1 DDX39A DHCR7 DLGAP5 DST FAT2 FGFBP1 FLRT3 FOS FST G6PD GINS1 GPSM2 GPX2 H4C3 HMGCS1 HNRNPA3 INSIG1 ITGA6 KIF14 KIF20A KIF23 KRT14 LMNB1 MAD2L1 MCM6 MST1R NAP1L1 NETO2 NRG1 NTM NUSAP1 PBK PCDH7 PCLAF PIR PLA2G4A PTTG1 RAB38 RAD51AP1 RPL31 RPS21 RRM2 SCD SHCBP1 SKP2 SLC4A7 SLC7A5 SPDL1 SQLE TMEM97 TOP2A TRIB3 TRIP13 TTK

Column: mmc2.xlsx-GeneSig2_all_cond-Unnamed_4
Caption: least two-fold lower expression (FDR ≤ 0.01) in the differentiated state in both cultures (**Supplemental Table S1**)  Supplemental Table S1Probes in the GeneSig2 Signatures from Each Condition
Genes (70): BNIP3 C1QBP CA12 CA2 CACYBP CAVIN3 CELF2 CSRP2 CTNNAL1 DKC1 DKK1 EBNA1BP2 EIF2B2 EMG1 ERCC1 EXOSC7 FARSA FBL FGFBP1 FHL1 FST G6PD GINS2 GJB5 GPI GPSM2 GPX2 H4C3 HMMR HNRNPA3 HNRNPH3 HPRT1 IFITM2 IRS1 KCTD12 KIF14 KRT14 LBR LRP8 MAD2L1 MST1R NASP NDRG1 NPM1 NSG1 NT5E P4HA1 PAICS PDIA4 PDIA6 PFAS PFKFB3 PIR PLAGL1 POLR2D PPAT PPID PROCR PTTG1 RBM28 RGS20 RRM2 SCD SDF2L1 SEMA3A SFPQ SFRP1 SNCA SNRPF SPCS3

Column: mmc2.xlsx-GeneSig2_all_cond-Unnamed_7
Caption: least two-fold lower expression (FDR ≤ 0.01) in the differentiated state in both cultures (**Supplemental Table S1**)  Supplemental Table S1Probes in the GeneSig2 Signatures from Each Condition
Genes (176): ABCC4 ACADM ACKR3 ADM ADORA2B AKAP7 AKR1C2 AKR1C3 ALDH3A2 ANP32E AOX1 ARG2 ARMCX2 ASMTL ASPM AURKA BCL11B BUB1B CA12 CA2 CANX CCNA2 CCNB1 CCNB2 CCNH CD1D CDC6 CENPE CEP55 CHEK1 CHPT1 CKAP2 CKS2 CLCA2 CLEC2B COL4A6 CPS1 DCN DHFR DKK1 DNAJC3 DPYD DST DUT ECI2 EDNRA EFEMP1 EGFR ERCC1 EXTL2 FADS1 FBL FBN2 FGFBP1 FHL1 FKBP11 FLI1 FLRT3 FOS G0S2 G6PD GCSH GGH GLT8D2 GMPS GNG11 GPSM2 GPX3 GSDME GSTA4 HMGB2 HMGN2 HMMR HNRNPA3 HNRNPD HPRT1 HSD17B2 HSF2BP HTRA1 IFI16 IFT25 IFT74 IGFBP6 IL13RA2 IRS1 JUN KCTD14 LMNB1 LRIG1 LRP8 LYSET MAD2L1 MAP3K7CL MCAM MCM3 MCM6 MRPL23 MRPS27 MTHFD1 MTR NASP NME7 NPM3 NQO1 NUDT11 NUSAP1 ODC1 PAICS PBK PCDH7 PCLAF PDIA4 PDIA6 PFAS PGAP1 PHKB PIR PLIN2 PLTP POLR1E POSTN PRC1 PRCP PRKACB PRKDC PROCR PSRC1 PTPRG PTTG1 RAB38 RACGAP1 RAD51AP1 RFC3 RGS2 RPL31 RPS21 RPS6KA1 RRM2 SCML1 SCPEP1 SDF2L1 SELENOP SERPINB13 SFRP1 SGCE SHC1 SHCBP1 SKP2 SLC16A1 SLC38A6 SLC7A11 SMC4 SNAPC1 SNCA SORL1 SOWAHC SPAG5 SSX2IP SULT1A1 TKT TMEM97 TOP2A TP63 TPP2 TPX2 TRIP13 TRMT5 TSPAN4 TSPAN5 TXNIP TYMS UBE2C UST VAV3 VSNL1 ZWINT

Column: mmc4.xlsx-sheet1-Gene_Symbol
Caption: significantly between poorly differentiated and differentiated cells in both TUM110 and TUM449 (Table 1; **Supplemental Table S3**)  Supplemental Table S3Alternative Splicing Events in Poorly Differentiated NSCLC
Genes (130): A2ML1 ABCA13 ACSL1 ADAM8 ADAMTS9 ALDH3A1 ANLN APOC1 APOD ARHGAP23 ASS1 BIRC3 BIRC5 BUB1 BUB1B C3 CCDC80 CCL2 CDCA2 CEACAM1 CEACAM3 CEACAM5 CEP55 CFB CKB CLDN4 CLIC6 CPE CRYAB CST6 CTSS CXCL17 CXCL6 CXCL8 DDX39A DLGAP5 DNER DNMT1 DPP4 DSC2 DST EDN1 EIF4A2 ELF3 ENO3 FA2H FADS2 FBLN5 GANAB GCLM GDF15 GPR160 GPX3 GTF2I HMGCS1 HMMR ICAM1 IFI44 IFIH1 IGFBP3 IGFL1 IL32 INSIG1 ITGB6 ITGB8 KDR KLK10 KLK6 KLK7 KLK8 KRT23 L1CAM LAMP2 LGALS7 LIPH LMO7 LOX MACROH2A1 MAN1A1 ME1 MFGE8 MLKL MSMB MUC1 MUC16 MUC20 MYO5B NECTIN4 NOMO1 OCLN PDK2 PDZK1IP1 PHLDB2 PLIN2 PLXNB2 PRC1 PRDM1 PRR11 PRSS22 PTTG1 RAB11FIP1 RIGI RRM2 S100P SAA1 SAA2 SBSN SERPINA3 SGK1 SLC44A4 SLC6A14 SLITRK6 SLPI SOD2 SPATS2L SPRR2D SRSF3 STEAP4 SYNE2 TLR2 TMPRSS2 TNFAIP3 TOP2A UBE2A UBE2C UBR4 VGLL3 VWA5A WFDC2 ZPLD1

Column: mmc3.xlsx-Sheet1-Supplemental_Table_S2
Caption: of RNA processing factors in the poorly differentiated state on the microarrays (Figure 4B, **Supplemental Table S2**)  Supplemental Table S2P Values Corresponding to Changes in mRNA Levels Relative to Undifferentiated (Fig. 4B)
Genes (12): DDX39A DDX39B DKC1 EXOSC3 EXOSC7 HNRNPD HNRNPH3 NPM1 SFPQ SRSF1 SRSF2 TRA2B
